Paper: PMC5951268
Source: Rummagene, which extracts columns of genes from supplementary tables. Genes are given as human symbols even where the study used another organism, and not in the table's order.

Column: NIHMS75858-supplement-Supplementary_Table_5.xlsx-shRNA_cloning-Oligonucleotides_used_for_cloning_of_shRNAs_into_p-OPTiKD_and_p-sOPTiKD_plasmids
Caption: had been validated, the most powerful ones were chosen (the sequences are reported in **Supplementary Table 5**)
Genes (8): METTL14, METTL3, SETDB1, SMAD2, WTAP, CREBBP, FOXH1, EP300

Column: NIHMS75858-supplement-Supplementary_Table_5.xlsx-qPCR-Oligonucleotides_used_for_quantitative_real-time_PCR_qPCR
Caption: had been validated, the most powerful ones were chosen (the sequences are reported in **Supplementary Table 5**)
Genes (29): METTL3, SOX2, MESP1, EP300, CER1, GATA6, FOXH1, SMAD2, LEFTY1, TBXT, NANOG, SOX1, RPLP0, METTL14, CREBBP, SOX17, EGFLAM, OLIG3, SETDB1, HOXA1, GSC, GATA4, CDX2, GBX2, NODAL, WTAP, WNT8A, EOMES, B2M

Column: NIHMS75858-supplement-Supplementary_Table_5.xlsx-ChIP-qPCR-Oligonucleotides_used_for_chromatin_immunoprecipitation_ChIP_qPCR
Caption: had been validated, the most powerful ones were chosen (the sequences are reported in **Supplementary Table 5**)
Genes (5): NODAL, CER1, NANOG, LEFTY1, SMAD7

Column: NIHMS75858-supplement-Supplementary_Table_5.xlsx-RIP-qPCR-Oligonucleotides_used_for_RNA_immunoprecipitation_RIP_qPCR
Caption: had been validated, the most powerful ones were chosen (the sequences are reported in **Supplementary Table 5**)
Genes (6): HMBS, NOC2L, LEFTY1, NANOG, RPLP0, FZD8

Column: NIHMS75858-supplement-Supplementary_Table_6.xlsx-Primary_antibodies-Primary_antibodies
Caption: incubated with the two primary antibodies of interest (diluted in PBS 0.5% BSA; see **Supplementary Table 6**)
Genes (9): SOX1, SOX17, CREBBP, METTL14, NANOG, WTAP, SETDB1, EP300, METTL3

Column: NIHMS75858-supplement-Supplementary_Table_2.xlsx-Intron_m6A-Unnamed_4
Caption: deposition revealed that Activin/Nodal inhibition predominantly resulted in reduced m6A levels in selected transcripts (**Supplementary Table 2**)
Genes (1017): CORO6, AAMDC, NOL4L, INO80C, SORCS1, GRHL3, ERCC2, LRRC55, ZNF780B, NSMCE1, AKIRIN2, CORT, FBXO25, TEX30, PAK3, TGFB3, TEX9, BRI3BP, SLC16A8, CHRM2, KNDC1, ERI3, ANKRD11, TENM4, TMEM44, SHROOM4, LDLRAD3, SLC2A13, PRR5-ARHGAP8, DPY30, ZNF248, CA8, FAM219A, ITGA8, CACNA1C, ESYT3, PIKFYVE, MEGF6, AQP5, CARD9, ANP32A, FANCG, DENND4C, E2F5, TBCA, TPGS1, ACAD9, MBOAT7, PFKP, PPHLN1, CSTPP1, MYO3B, EMSY, PCF11, ZDHHC11, SNCG, AK3, ZNF865, NUMA1, KIAA1143, ST6GALNAC5, INF2, TMEM140, NCOA5, PGBDF, KLHL18, RAB7A, TACC1, AFG2A, WDR27, DHRSX, CPNE7, BMPR2, ANKRD13D, PXK, APBA2, PRDM11, DISC1, LPP, CCDC136, CDKL3, LPCAT1, SH3GL3, SEPTIN8, HEXD, LMF1, PARVB, ADGRA1, OPRD1, ZRANB3, EML1, MN1, DOCK4, MTCP1, SLC25A27, CACNA2D2, TSKU, KCNAB2, CCDC18, IRAK1, ZNF594, ANK1, MPHOSPH6, CHD9, DDB1, DCLK1, ALPL, PDGFC, FAM228B, UBE2E2, PLCD4, MASP2, GSDMD, AMN, TNRC6C, BRSK2, IL12RB2, UBE2I, ASMTL, THAP7, ARRDC1, BBS10, PLCH2, CRYM, FBP2, CCDC171, UBE2J2, DNAJC15, KIAA0825, RGS5, BCL6, PEX13, SLC20A2, SIRT4, VHL, APLP2, LPAR1, DNAJA4, ZNF124, C12orf42, CCHCR1, APIP, SERPINB1, THRB, MAPK7, BNIP3, AP3B1, CACNB3, GSDME, ECI1, OGT, DRC11, CAGE1, IDE, PSIP1, OLFM2, ITFG2, SLCO5A1, PGGHG, DPH7, FBLN7, SCARA3, WWOX, OSBP2, LHFPL4, MYOZ3, SEMA4A, RBPMS, BACE2, CSNK1E, FRMD5, DHRS11, SHANK3, LDLR, MYDGF, METTL15, MARCHF2, KIAA1328, FIZ1, TAB2, SAV1, RAB40C, VANGL2, SENP1, CUX2, SLC27A5, CHID1, ZNF251, RABGAP1L, TICRR, MVB12A, SLC25A44, PDE3B, ZBTB2, NAXD, TPO, CUL4B, ARHGEF19, ADPRS, PABIR3, MLYCD, SLC19A1, ZNF132, LDB3, ZFAND3, AHCY, BICD1, RASGEF1A, CD58, SLC16A2, MAD1L1, KCTD15, CARS2, DAPK2, AJAP1, FAAP20, WSCD2, ITFG1, RBM41, ATP13A3, NUDCD3, CPAMD8, KIAA0586, LARGE1, CMKLR1, PDGFRA, UBE2E1, PES1, ZNRF1, PDE9A, AAK1, MMS22L, PRMT8, OTUD7B, LTB, CSNK1G2, PROM1, PEPD, TIMM17B, TNN, MYT1, TOP6BL, TM6SF1, METTL6, PIGG, PTCH1, STPG1, SNAI3, FBXO31, CCDC157, DHDDS, ANKRD54, TACC2, CYP46A1, UNC5B, PIGL, FBXO11, EDA, ZCCHC10, GRAMD1A, SACK1F, ZFR2, UQCRC2, RAB17, FBXW11, DLEU7, OSBPL3, EPS8L2, IGSF1, PPP6C, BICRA, KLHL4, SPDYE3, NDRG4, UBE2G2, PRKX, PITX2, CACNA1B, FGF12, TNIP2, MRPS25, YAF2, ST3GAL3, PARP11, CSTF3, HAGHL, ACADVL, PKNOX1, TRIM9, GSPT1, PRKAR1B, SFSWAP, ATPAF2, COMMD10, KCTD1, WDR88, SPTLC3, MMD2, PLA2G6, TMEM184C, ITGA7, KLKB1, UXS1, RAB3GAP2, ARHGEF4, GPR173, ATG9B, SCFD2, EME2, MORN3, NUDT8, USH2A, CSRNP2, PRDM16, BBLN, EXOG, SDK2, CFAP210, HS3ST4, TLK2, APOBEC3G, PPM1L, SYTL1, CAMK2A, ACMSD, PSMG4, GRIN2C, SLC44A5, CNIH1, ALOX5, PCNX1, KHSRP, TEKT4, ANKS1A, MACF1, CLK3, RASGRF1, ATP8A2, IGDCC4, NADK2, YBEY, OPCML, DLG2, CYP4V2, DYNLT1, WDPCP, CNPY4, ERCC8, CADM3, ANKH, FGFR1, ENTR1, CRTC1, TBCEL, PPA2, RPS6KA5, GTPBP2, FXN, UNC80, SLC22A4, CYP19A1, SLC25A26, TAOK3, PRKCZ, NOTUM, RIGI, RAB28, INPP4A, EFR3A, POLI, DPP9, OSBPL2, FGF1, SLC4A7, ATG2B, DIAPH2, SYN3, PDCD6, NBPF3, ZNF331, TOP1MT, EXOSC2, CCDC57, FNTA, SLC25A28, MTCL1, APCDD1, DCUN1D2, YWHAZ, KLHL23, NDUFC1, RAD51B, QTGAL, GPR162, PHF21B, SAP30L, RHOT1, ATOH8, RGS12, EFCAB13, RALGPS1, ANKRD23, PDSS2, PANK1, GAS6, CPLX1, JADE2, PIDD1, AHDC1, MARK1, PCYT1A, CLMP, ERV3-1, GABPB1, KCNH2, TROAP, ARL9, WDR19, WNT5B, DHRS7B, TEX22, ANKAR, ATP11A, AVIL, CUX1, ARFIP2, EN2, ANKS3, GLIPR1L1, ABAT, BCL7C, SLC25A53, ATP6V1E2, RECK, NTN1, ME1, MROH5, LIMCH1, DRC9, TMEM132C, PEX11G, MIPOL1, PIBF1, PTPRN2, KCNMB2, ADARB1, EXT1, GRIN1, PCDH11X, TFAP4, MORN1, ENDOV, NHSL2, FOXO3B, CXCL12, RAPGEF6, CNTFR, EPM2A, LRGUK, NUDT14, CDC7, ARID3A, TSGA10, NR2F2, LRFN3, GLRA2, CMIP, UNC5A, TREH, FLRT3, ZNF43, DHODH, FBXO22, WDR35, MAPK8, PDLIM3, SFT2D1, THOC1, ZBTB32, CLUH, HOOK2, TFDP1, GPR132, ZNF841, LYPLAL1, SEC63, ACADM, TTC39B, SRPK2, GPR137C, LONRF1, AMPH, WDR37, SHPRH, TSPEAR, MROH1, TMEM232, CRIPTO, TTC28, ROR2, DMXL2, ROBO3, PELI2, PTPRG, SORBS2, SPRY1, CHURC1-FNTB, NSUN4, SPATA6, ACIN1, GSTK1, E4F1, CCDC40, DPPA4, JMJD1C, CDH4, GNAZ, CDK10, SYT1, ADAMTSL2, HM13, CNTNAP2, PDPK1, RAP1GDS1, SPHK2, IQGAP3, ATG7, DNHD1, AAR2, ZNF517, SGSM1, SNX8, CAMK2D, HSF1, SPTLC1, ARAP3, GPR20, ZNF611, BEND7, RHOQ, PROX2, ZNF83, ADHFE1, ZDHHC21, PLCB1, SLC36A4, GPR153, PLCB4, IL1RAPL1, SAYSD1, BBOX1, PNPLA4, APOBEC3F, MAP1LC3B, HTR7, MAPK14, TRABD2A, COQ2, MTMR8, ZHX2, LEMD1, AKT2, RGS3, PNKD, CCDC149, STK4, BEGAIN, TMEM41B, FHIT, ACAD8, SYT6, VAMP3, CERK, B4GALNT4, APELA, ANKDD1A, IPO13, ZNF519, CENPQ, ZNF276, MRPL38, PCDHGA7, CPAP, GPR78, NUB1, KMT2E, BCOR, DNAJC9, GNL3L, ZNF695, KAZN, SNTG2, YJEFN3, SLC38A10, TAB3, TFG, CELF5, ATP2B3, CCDC88B, PACRGL, MUC4, RBAK-RBAKDN, LRRC23, TNFRSF10C, MTAP, ADARB2, IMMP1L, C17orf67, PKIB, ADAMTS17, RNF220, FLRT2, ANKLE2, PCSK2, CENPL, PDXK, RNF207, STARD3NL, SOBP, IL17B, PPIL6, CCDC148, BTN2A2, FER, DAB1, SNX14, RUNX2, UBTD2, NPC1, POU6F1, TMEM132D, SETMAR, PKNOX2, MBD5, ARHGEF1, ZFTRAF1, CHMP4A, IL17REL, LCORL, IGF2BP3, ERICH1, PPM1A, SPDYE18, AKAP7, CHRM3, PTCHD1, MPRIP, DRC8, PNPLA2, AGBL4, SPOCK3, NDUFS6, ANAPC10, SLCO6A1, UVSSA, KCNH8, TENT4A, NADSYN1, DNAJC21, UBXN8, NCK1, PTBP2, LIN28B, RORA, DGCR6L, TPGS2, EOGT, LIN52, ZC4H2, DPH1, STK33, WFDC10B, GBGT1, ACSBG2, ZNF678, MUC12, PPP2R3B, SLTM, SHISA6, HIP1R, FAM20A, IRS1, TPST1, ZSCAN12, PLPP1, ZNF133, C4orf51, HOMER2, VASH2, MLLT1, PWWP2B, RNF144A, IL18BP, FAM20C, SCTR, WNT2B, NMNAT1, RHBDD1, JPH3, DCP2, ARHGEF17, SLC6A3, CA13, TUB, ZNF691, CABP1, SPG7, ZNF730, HTR2C, KLHDC2, KRABD5, DIP2C, TCF7L2, DST, POLR3H, ACSF3, ARMH4, COA8, ZXDC, GGPS1, SCYL3, COG5, ENTPD6, BCR, MGAT3, TAFA5, SH3YL1, UTRN, PHTF1, ADORA2B, LRRN1, MAMDC2, CNTN6, SRCIN1, SSBP2, FANK1, KCNIP3, DPYSL4, MTF2, ACSBG1, PROZ, GALNT9, FAAH2, LMX1B, RASGRF2, SLC6A8, SH2D5, PNCK, TRABD2B, PHF20, TASP1, IMMP2L, TWIST2, TTBK2, STK17A, IFNLR1, GRK1, BMP1, CRLS1, SLC66A1, DSCAM, GNGT1, APCDD1L, AGPAT4, ZIC5, FAM120C, FMN2, ECHDC2, MAGED1, TRIM69, FRMD4A, VAV2, SLC7A10, ANK2, RAB5A, TYRO3, BMP7, RPL10, DMXL1, GRB10, MTRFR, EDNRB, LIME1, PPP1R13B, GLCE, UBE3C, RER1, UPF3A, KDM4B, PKD1L2, NTSR1, PUM2, TPRG1, ARSD, BIN1, SLC22A31, PRCD, HIVEP3, CACNG8, AFF2, ZNF75D, FBXL7, WNT4, MTCL3, ADGRB1, FSIP2, HFM1, OSBPL6, SLC34A3, GCNA, ZNF407, COMT, MIER2, HTRA1, PROSER3, SESTD1, PRKG1, TAS2R14, ZNF771, EPHX2, CSF2RA, ZSCAN23, TTC32, MAN2B2, CAPN15, ADAMTS10, GALNT17, KCTD19, SCUBE3, BAHCC1, SCN5A, NTNG1, CCDC27, FOXP1, GABBR1, SH3TC1, OVCA2, RYR2, RIC3, IL1RAPL2, GYG2, NT5M, UBE3D, SH3D19, ARHGAP6, LARP1, SPEN, BRAT1, KCND3, TMEM94, HAPLN3, KCNT1, DLGAP2, KSR1, ZNF761, RPL28, B3GAT1, ASAP1, KANK1, GTPBP3, FRMD6, NCOA1, CDK8, DUS1L, SLC26A9, COL4A6, NR4A2, TEPSIN, CEP170B, ATPSCKMT, PRPS2, NALF1, TMEM98, TPPP, PIF1, RABGGTB, SLC35B3, SLC25A37, KHDRBS2, SH3GL1, TMLHE, KCNG2, CFAP46, RNH1, LIMK2, ADGRL3, BOP1, TAB1, CEACAM19, JAKMIP1, NR5A1, VSTM2B, PGBD5, FPR3, SPACA6, PYROXD2, TDRP, SLC12A9, HSPA12A, DIS3L2, RBFOX3, ANAPC11, USP54, FLYWCH1, RIF1, ZNF721, NUDT19, GPC6, UBE2D2, PBX3, TRPM3, GULP1, ARHGEF16, SLCO1C1, TBCK, RNF180, MYO1F, AKT3, LHX4, EEF1D, OGFOD3, IGHMBP2, HS3ST3A1, GTPBP10, DPY19L3, ZNF616, CENPV, NXPH4, ZNF91, RAB7B, CDK5RAP3, ZNF786, SLC1A3, EXOC7, NBPF26, TMEM147, PLEKHG4B, PSMA1, TSEN54, ROR1, CIRBP, CPVL, GALNT8, RRM2, TRIM66, MFGE8, RABL6, ZNF341, SEC13, IMPA2, ZBTB46, RNF217, ARHGAP11B, FUBP3, SCLT1, FARP2, XKR6, OXLD1, RANBP17, WNK2, CXXC4, ZNF160, CCDC169, PECR, MPI, MEPCE, DENND3, HELZ2, POLR2G, SAFB2, ASGR1, PLD5, AGPAT5, DNAH14, AUH, PEAK1, EFNA5, ZBTB7C, C1orf94, SPATA33, ZMYND11, SAMD4A, RTN4R, NDUFAF6, TLE3, DDX59, SEMA3E, TCERG1L, NDRG3, TMEM181, PYGB, TBC1D17, TP53I13, NUBPL, STON2, CTDP1, AP2S1, SEZ6L, CLMB, ETV6, ABCC6, SIN3B, R3HCC1L, ELFN1, ANGEL2, ZSCAN18, LONRF3, DDB2, SLC25A51, SLC35F1, TSNARE1, GRID2, LRRTM4, TRPC1, HIVEP1, NLGN1, VPS26C

Column: NIHMS75858-supplement-Supplementary_Table_2.xlsx-Intron_m6A-Unnamed_5
Caption: deposition revealed that Activin/Nodal inhibition predominantly resulted in reduced m6A levels in selected transcripts (**Supplementary Table 2**)
Genes (1015): ZFR2, TSKU, BCR, PEX11G, ACADM, ZNF519, CHID1, SCARA3, AFG2A, PROZ, ADPRS, NUB1, PPP1R13B, RNH1, PDE3B, TPGS2, NTNG1, CAMK2A, SH3YL1, GPR20, ARHGEF4, GALNT9, LMX1B, WFDC10B, OGFOD3, ENDOV, TSGA10, MFGE8, RYR2, EEF1D, THAP7, SPATA33, TCF7L2, EDNRB, YWHAZ, PRMT8, LTB, CARS2, PROX2, RABGGTB, STON2, SPEN, IL17B, ANKS3, FAM20A, TMEM98, TIMM17B, PCDHGA7, DCUN1D2, CUX1, GULP1, CHRM3, RAD51B, STK33, KLHL4, HTRA1, ARSD, SPDYE18, NOTUM, ZBTB2, KCTD19, DPH1, DAPK2, CD58, PTCHD1, TRIM66, TAOK3, ACAD9, RASGRF2, PIGL, RAB28, RBAK-RBAKDN, ZNF133, AGPAT4, HIVEP3, TROAP, INPP4A, NSUN4, SLC2A13, TMEM44, AKAP7, SYTL1, SLC35F1, CFAP210, PIBF1, BCOR, RGS3, PDE9A, PRKAR1B, DDB2, CDKL3, PROM1, ANKAR, ZNF160, ZNF616, SAYSD1, ECI1, ZNRF1, MLYCD, EML1, NR5A1, PPA2, DLG2, IRS1, ZNF841, PIKFYVE, PLCB4, PTPRG, MMS22L, MBOAT7, BACE2, ATPSCKMT, FAAH2, BICRA, ANK2, PLCB1, ZFAND3, CEACAM19, ATPAF2, SHROOM4, SPG7, BEGAIN, HTR7, QTGAL, KCNIP3, CXXC4, PIGG, TMEM41B, SPDYE3, TACC2, MAPK14, ACSF3, E2F5, ADGRA1, MPHOSPH6, LHX4, CCDC88B, NDRG3, PYGB, GPR153, FHIT, JMJD1C, STK4, RBFOX3, ME1, TMEM147, TNN, WWOX, PITX2, SLC44A5, KHDRBS2, KDM4B, CCDC18, NTSR1, ERCC8, RPL10, OSBP2, KIAA0586, INO80C, RNF217, CNIH1, EFCAB13, NDRG4, CYP4V2, FOXO3B, ARMH4, PEAK1, PHTF1, DNAH14, RECK, AMPH, SNAI3, ANKRD23, LHFPL4, ADGRB1, NDUFS6, LPCAT1, GPR162, RANBP17, KLKB1, SH3TC1, PKNOX2, METTL15, DHRSX, IMMP2L, IRAK1, APELA, TSPEAR, PFKP, RAB40C, TAB2, TAFA5, MTRFR, SAFB2, LIMK2, MRPS25, PEX13, CERK, GTPBP3, TENT4A, C4orf51, XKR6, ZNF611, PCNX1, PACRGL, PRKCZ, TMEM132C, SENP1, KCNMB2, PPM1L, ARID3A, CPAMD8, FLYWCH1, OSBPL2, UBE2E2, FARP2, SLC16A8, NUBPL, ETV6, ZBTB32, LRRN1, TASP1, ZNF678, CUX2, DCLK1, ITFG2, PARP11, AKIRIN2, PPM1A, PKD1L2, CNPY4, KIAA1143, CRTC1, KCNH2, AP2S1, TAB3, CNTNAP2, SNCG, ZCCHC10, OSBPL6, DLGAP2, NHSL2, CPNE7, ASAP1, CARD9, SPHK2, GALNT8, TMEM94, THRB, NSMCE1, TENM4, POU6F1, MTAP, ATP11A, CSTF3, FRMD6, LARP1, MAMDC2, CACNA1B, NDUFC1, SLC7A10, TFDP1, ZNF511-PRAP1, LMF1, SIN3B, YJEFN3, BMP7, SEC63, ZNF83, ATG7, LEMD1, IDE, SLC22A4, DGCR6L, APLP2, DENND3, UBE3D, CCHCR1, USP54, PDPK1, PLEKHG4B, THOC1, WDPCP, NADSYN1, FLRT2, IPO13, CPLX1, LRFN3, AVIL, MGAT3, WDR35, SAP30L, CDK10, IL17REL, MPRIP, CTDP1, TOP6BL, ATP13A3, UNC80, CIRBP, CACNG8, UBE2D2, DHODH, GPR137C, STPG1, AKT3, VAV2, MASP2, CPAP, NBPF26, TMEM132D, TEKT4, UBE2E1, RPS6KA5, HM13, NCOA1, FBLN7, HS3ST4, PCYT1A, TYRO3, PABIR3, MN1, DNHD1, PALS2, SETMAR, ESYT3, NUMA1, ZDHHC21, RASGEF1A, TEX22, GALNT17, CDK8, GYG2, LYPLAL1, CRLS1, MPI, PRPS2, MYO1F, SLC26A9, AAR2, NUDT8, DEFB131B, ACADVL, PPIL6, ERV3-1, WDR19, ARFIP2, LRRC55, SNX14, OLFM2, HSPA12A, ANKLE2, SCYL3, TEX30, RGS12, DIAPH2, MAN2B2, B4GALNT4, ZIC5, IMPA2, ADARB2, TRPM3, TOP1MT, CEP170B, ERI3, WNT5B, SLC25A28, PDGFRA, RAB17, PRDM16, OSBPL3, IMMP1L, NPC1, DPPA4, MVB12A, CAMK2D, AAMDC, SPTLC3, NMNAT1, RHBDD1, COMT, C12orf42, ANKS1A, FGFR1, SLTM, MACF1, TBC1D17, DNAJA4, ZNF407, GRID2, DAB1, CELF5, TRABD2A, RAP1GDS1, UPF3A, SSBP2, RIGI, AP3B1, TBCK, PTCH1, SFSWAP, TTBK2, PIF1, TNRC6C, PKNOX1, DPP9, FAAP20, SPACA6, CFAP46, CCDC136, VAMP3, FSIP2, GSDME, TPO, GSTK1, MYOZ3, LARGE1, ROBO3, TRABD2B, MTARC2, CMKLR1, FIZ1, CNTFR, ZNF786, TRIM69, TCERG1L, ZNF730, COQ2, CABP1, ERCC2, CACNA2D2, CSF2RA, PRDM11, DMXL1, TPRG1, SYN3, MTMR8, EFR3A, ADHFE1, BRI3BP, TDRP, OXLD1, TTC39B, SCFD2, DIP2C, IGF2BP3, PES1, CCDC148, JADE2, SESTD1, PYROXD2, RABGAP1L, ROR1, ZSCAN12, MIER2, SLC6A3, ANKDD1A, RBPMS, NADK2, HOMER2, BTN2A2, UBE2I, FPR3, CENPV, GRIN1, POLR2G, APOBEC3G, SNX8, CAPN15, ZNF695, RBM41, PDXK, ADARB1, EFNA5, RTN4R, UNC5B, GBGT1, HIP1R, GLIPR1L1, BCL6, ATP8A2, FBXO31, LPAR1, GRAMD1A, APCDD1, DHDDS, TACC1, PECR, PRCD, SGSM1, GRHL3, DPY30, ARHGAP6, ENTR1, AHCY, RAB5A, NLGN1, GSPT1, SH3GL1, SEMA4A, KCNG2, ARHGEF16, APCDD1L, ZBTB46, SLC6A8, CHMP4A, NALF1, EOGT, WSCD2, SPRY1, DNAJC21, PARVB, HIVEP1, TFG, PWWP2B, FUBP3, UVSSA, PSMA1, TFAP4, LRRTM4, SH3GL3, ZNF771, AK3, GRIN2C, PLA2G6, KCNT1, PNPLA2, FBXO11, MORN3, PCF11, FANCG, RNF207, ANKRD11, RAPGEF6, ELFN1, TMEM140, VPS26C, SAMD4A, EME2, RAB7A, ZBTB7C, WDR27, BBS10, ANP32A, PCSK2, SLC66A1, TPGS1, EXT1, CCDC57, ASGR1, CCDC27, FAM20C, TMEM232, DUS1L, PGBDF, FAM228B, UTRN, PDSS2, TWIST2, LIMCH1, ZNF43, AQP5, ZNF761, SLC20A2, ATG9B, NR4A2, LDLR, GCNA, JPH3, PHF20, PELI2, EXOG, OTUD7B, ACSBG1, DCP2, FXN, NXPH4, DHRS7B, AMN, TNIP2, NT5M, GPR78, GPR173, GSDMD, GPC6, E4F1, TREH, PSIP1, CSRNP2, GABPB1, KIAA0825, SCTR, TAB1, PDGFC, PDLIM3, DYNLT1, ZNF132, WDR37, RORA, TLK2, SLC22A31, EXOSC2, PROSER3, CLK3, ZFTRAF1, UBE2G2, NUDT14, CENPL, AGPAT5, SLC27A5, LONRF1, PXK, RABL6, TMLHE, MTCL1, KHSRP, TRIM9, LDB3, PDCD6, SACK1F, MAPK8, CHD9, ZNF75D, TNFRSF10C, SLC38A10, BMP1, EN2, WNT4, VANGL2, GABBR1, GNAZ, CRIPTO, ALPL, USH2A, PTBP2, NCOA5, TEPSIN, PTPRN2, IFNLR1, PLCD4, UBE2J2, ZXDC, KLHDC2, VASH2, EDA, KANK1, TGFB3, ZNF865, APOBEC3F, C17orf67, B3GAT1, RUNX2, MAGED1, ST6GALNAC5, STK17A, ADAMTS10, NUDT19, BICD1, PLD5, EPHX2, RAB7B, ZNF124, GLCE, BBLN, NUDCD3, ARAP3, PLPP1, RAB3GAP2, SRCIN1, GRK1, SYT1, ZRANB3, ZDHHC11, MBD5, SLC4A7, KCND3, BEND7, AKT2, PIDD1, BIN1, SRPK2, ATG2B, FBXL7, TBCA, ANKRD13D, SLC1A3, GRB10, CCDC169, AUH, SOBP, SCN5A, ADGRL3, FRMD5, GLRA2, PEPD, DNAJC15, INF2, BMPR2, ZNF780B, CDC7, UXS1, CORO6, FAM219A, PNCK, ATP2B3, CACNB3, ZSCAN18, LDLRAD3, MLLT1, DPH7, MIPOL1, CYP19A1, WNK2, SEC13, PSMG4, SCLT1, COA8, LIN52, FNTA, CDK5RAP3, PKIB, PRKG1, AAK1, PPP6C, LIN28B, POLI, ZNF331, ANKRD54, CNTN6, SHANK3, SNTG2, AHDC1, FGF12, KCTD1, TTC32, PHF21B, ROR2, FANK1, AGBL4, PAK3, COG5, EPS8L2, MYO3B, ECHDC2, PPP2R3B, FMN2, BCL7C, MARK1, MTCP1, IL1RAPL2, BRAT1, OGT, ARL9, HOOK2, EXOC7, HELZ2, ABAT, FBXO22, ITFG1, KIAA1328, ZNF594, CSNK1G2, ATP6V1E2, SARS1, ASMTL, ALOX5, MUC4, CRYM, RASGRF1, CAGE1, DMXL2, SCUBE3, SORCS1, NDUFAF6, GGPS1, VSTM2B, FER, SLC35B3, CSNK1E, CHURC1-FNTB, IL12RB2, MMD2, CA13, RNF220, RHOQ, DISC1, FBXW11, DHRS11, RALGPS1, DOCK4, POLR3H, ACIN1, ZSCAN23, HFM1, ZNF91, CLUH, NOL4L, YAF2, RNF144A, TUB, CACNA1C, SEMA3E, GAS6, LPP, ARHGEF17, LRGUK, UBE3C, ATOH8, HEXD, MEPCE, MROH5, SLC25A51, APIP, KCNAB2, ZC4H2, CCDC40, RPL28, R3HCC1L, ZNF341, CYP46A1, CPVL, UQCRC2, AJAP1, MUC12, DIS3L2, NCK1, ZNF248, SH2D5, CUL4B, HS3ST3A1, GNL3L, EPM2A, IGDCC4, DNAJC9, ST3GAL3, IGHMBP2, DDB1, RNF180, NAXD, ENTPD6, ERICH1, KCNH8, TMEM184C, ITGA7, UBTD2, BAHCC1, SLCO6A1, COL4A6, SLC25A37, YBEY, TTC28, LIME1, DPYSL4, FOXP1, PLCH2, PBX3, SH3D19, IGSF1, ARRDC1, HTR2C, CCDC149, CA8, SLC25A27, FBP2, SDK2, SLC25A53, ARHGEF1, CLMP, ANGEL2, SLC25A44, CMIP, ABCC6, CDH4, ANK1, GTPBP10, LRRC23, TICRR, RIC3, FAM120C, HSF1, TSEN54, ZNF276, CCDC157, LCORL, SHISA6, DRC9, MEGF6, ACSBG2, SLC25A26, MORN1, TRPC1, FGF1, MTF2, OVCA2, RER1, DSCAM, GNGT1, FRMD4A, KSR1, RHOT1, ANKH, ACMSD, MAD1L1, C1orf94, CCDC171, LONRF3, METTL6, APBA2, TMEM181, ADAMTS17, CHRM2, NTN1, ZNF721, ZNF517, PNPLA4, PRKX, PUM2, COMMD10, SERPINB1, ZHX2, SIRT4, WDR88, DDX59, CENPQ, ZMYND11, SPATA6, SLC36A4, ADAMTSL2, UBXN8, IL1RAPL1, ANAPC10, OPCML, UNC5A, OPRD1, SLCO5A1, MAP1LC3B, CSTPP1, DRC8, ARHGEF19, JAKMIP1, SLC34A3, SHPRH, SPOCK3, SLC16A2, SPTLC1, KAZN, PPHLN1, IL18BP, VHL, BOP1, TLE3, SEPTIN8, ADORA2B, BBOX1, MYT1, PGBD5, FLRT3, SFT2D1, DST, DENND4C, EMSY, KNDC1, TEX9, FBXO25, TP53I13, MAPK7, CLMB, NBPF3, GPR132, DRC11, ACAD8, PNKD, MROH1, SORBS2, SLCO1C1, AFF2, STARD3NL, BRSK2, SLC12A9, HAGHL, TPST1, MRPL38, CXCL12, PRR5-ARHGAP8, TM6SF1, TSNARE1, WNT2B, DLEU7, MYDGF, HAPLN3, PCDH11X, ZNF691, BNIP3, NR2F2, CADM3, PGGHG, TBCEL, PANK1, DPY19L3, ZNF251, SLC19A1, KRABD5, CORT, KMT2E, ITGA8, ANAPC11, KLHL18, GTPBP2, SEZ6L, SYT6, IQGAP3, TPPP, SAV1, RIF1, KCTD15

Column: NIHMS75858-supplement-Supplementary_Table_2.xlsx-Splice_site-spanning_m6A-Unnamed_4; NIHMS75858-supplement-Supplementary_Table_2.xlsx-Splice_site-spanning_m6A-Unnamed_5
Caption: deposition revealed that Activin/Nodal inhibition predominantly resulted in reduced m6A levels in selected transcripts (**Supplementary Table 2**)
Genes (45): C1orf159, RUNX1, DDX20, STOX2, SACK1G, CARD9, PPP1R37, FLRT1, IQCJ-SCHIP1, GPR153, SLC35E4, FILIP1L, KCNA7, FGF1, UAP1L1, LINGO1, KCNA1, ST3GAL2, RREB1, TNRC18, HAGHL, SHOX, CDKN2B, UQCR11, BRAT1, FAM20C, ADGRA1, FOSB, SLC7A8, RPGR, APCDD1L, PRMT2IP, LPAR6, ADAM33, TLK1, SOCS1, SEPTIN9, TRMT2A, ZFHX3, BCL2L11, PSME2, KREMEN2, CTU2, BCOR, PEAR1
